Gene lists read by software from the paper's tables and supplementary files (Rummagene). Names were converted to human gene symbols, whatever the organism studied; row order is not kept.

Genes (92): MED12, ZNF595, AKT1, SMAD4, CDKN1B, MET, ZNF652, FANCG, FOXO3, MSH6, ERG, ZDHHC14, KMO, BRCA1, FOXA1, MLH1, FOXP1, MSH2, ZFHX3, CHD1, AR, TP53, RYBP, ATM, PITX2, CHEK2, CRY1, PMS2, FGFR3, KDM6A, PRDM1, PIK3CA, DPYS, BRIP1, DNMT1, ZNRF3, NCOA2, RNF43, GNAS, CSF1R, TSC1, THSD7B, NKAIN2, EZH2, SPOP, HSPB1, MAL, CHD5, CDK4, NBPF3, NKX3-1, CDKN2A, CTNNB1, PCSK1, TMPRSS2, CCND2, FASN, PTEN, RB1, HSD3B1, EPN3, HOXB13, MAGI2, KCNB2, SENP6, SCN11A, BRCA2, CHRNA3, SYNE3, ETV1, KMT2D, APC, NBN, MAP3K7, KRAS, SHQ1, TMC8, PRAC1, ARSL, MYCN, TET1, CYLD, TRIM9, ETV4, GATA2, STAR, NIPA2, BRAF, LTBP1, MUTYH, MSN, AURKA
Column: IJC-159-E1-s006.xlsx-Final_gene_set-Unnamed_1

Genes (18): B3GNT4, MAP3K7, NOTCH2NLA, NKX2-1, ATR, MYC, MSN, TP53, AAK1, VHL, HLA-C, NFE2L2, ABL2, PALB2, ADAM29, JAK1, H3C4, AR
Column: IJC-159-E1-s006.xlsx-Final_gene_set-Unnamed_2

Genes (22): HYAL1, BCLAF1, RNF123, JTB, ACAP3, GRIN2D, TRPA1, LOXL3, PCDHGB1, PCDHGA3, GRIA1, ZNF709, H3C2, VCP, H2BC21, H2AC20, MC1R, MAP2K7, CLCNKB, MDGA2, FILIP1, NDUFS1
Column: IJC-159-E1-s006.xlsx-Final_gene_set-Unnamed_3

Paper: PMC13340962
